Gene lists read by software from the paper's tables and supplementary files (Rummagene). Names were converted to human gene symbols, whatever the organism studied; row order is not kept.

Genes (8): ABI1 DNAH9 FAM3D PALLD POSTN RPAP2 SLC25A21 TIAM2
Column: ECE3-13-e10721.nxml--Unnamed_11
Caption: 631 highly differentiated SNPs (Q‐values ≤ 0.01) for BayeScan and pcadapt, respectively, of which **2**  List of significant outlier loci with high‐quality alignmentNovel geneRPAP2SLC25A21POSTNTIAM2FAM3DABI1PALLDDNAH9

Paper: PMC10682264
